Paper: PMC8289045 (part 1 of 3)
Gene lists read by software from the paper's tables and supplementary files (Rummagene). Names were converted to human gene symbols, whatever the organism studied; row order is not kept.

Column: ppat.1009732.s005.xlsx-Proliferating_HIVneg_GC-Tfh-DEG
Caption: Fig 3B and 3C and **S1 Table**  Differential gene expression in proliferating GC-Tfh cells from HIV-infected and HIV-uninfected LNs.We used single-gene analysis to determine the pattern of gene expression in proliferating LN GC-Tfh cells in co-culture with autologous GC-B cells from HIVpos patients versus HIVneg subjects. We generated heatmaps of the top 100 DEGs in proliferating (CFSEneg vs CFSEpos) HIVneg and HIVpos GC-Tfh cells compared to non-dividing cells (Fig 3B and 3C). This Table comprises all top 100 DEGs shown in the heatmaps with their log2-fold changes (logFC) as well as nominal p-values. The first sheet displays the top upregulated and downregulated DEGs in proliferating HIVneg GC-Tfh cells, whereas the second sheet displays the top upregulated and downregulated DEGs in proliferating HIVpos GC-Tfh cells. The included DEGs have the highest positive or negative logFC and statistically significant nominal p-values of <0.05.(XLSX)  Click here for additional data file
Genes (95): ACAT1, ACTB, AMY2A, AMY2B, ANXA2, APOBEC3G, AURKA, AURKB, BIRC5, BUB1, C12orf75, C1orf162, CALY, CCL3L3, CCNA2, CCNB1, CCNB2, CCND1, CDC20, CDC45, CDCA3, CDCA5, CDCA7, CDCA8, CDK2AP1, CDT1, CENPN, CENPW, CEP55, CFAP410, CKAP2L, CSF2, CTSH, DENND5A, DHFR, DLGAP5, DUT, E2F2, EBP, ECT2, EMP3, FGF9, FGFBP2, GAS6, GINS2, GLDC, GNLY, GZMA, HOPX, IFI44L, KIF11, KIF15, KIF2C, KIFC1, LGALS1, MCM10, MCM4, MELK, NCR3, NEK2, NKG7, NME1, NUSAP1, OVGP1, PCLAF, PCNA, PFN1, PLK4, PNMA3, POC1A, POLQ, PRF1, RILPL1, RPLP0, SAPCD2, SELENOM, SERPINE2, SLC27A2, SQLE, STMN1, TCEAL2, TENT5A, TK1, TOP2A, TRIP13, TUBA1A, TUBB, TYMS, UBE2C, UBE2T, UHRF1, WNT10A, XAF1, ZBTB32, ZNF540

Column: ppat.1009732.s005.xlsx-Proliferating_HIVpos_GC-Tfh-DEG
Genes (97): ADA2, ADHFE1, AHCY, ALPK2, AMY2A, AMY2B, ANXA2, ANXA2R, ATP8B4, BCL6, BEND5, C12orf75, C1orf162, CALY, CBS, CCL3, CCL3L3, CCL5, CCND1, CDC45, CENPW, CKAP2L, CSF2, CTHRC1, CTPS1, CTSH, CXCL8, CYB5R2, DNAJC12, EBP, ECEL1, ETV7, FGF9, FYN, GCSH, GDPD3, GIMAP7, GINS2, GPCPD1, GZMB, HAVCR2, ICA1, IFI44L, IGF2BP2, IRX3, KDM7A, LIF, LMNA, LY9, MCM10, MCM2, MCM4, MELK, NCR3, NEURL3, NFIA, NICN1, NKG7, NKX2-2, NMB, OSM, PCLAF, PDE7B, PHGDH, PIK3IP1, PLCG2, PPP2R2B, PRG4, PSAT1, PTPN13, PTPN3, RPP40, RPS27, SAPCD2, SLC25A4, SLC27A2, SLC9A9, TENT5A, TEX30, TFDP1, THADA, TMEM97, TP53INP1, TRERF1, TRIB2, TRIP13, TUBB, TUBB6, TWIST1, UHRF1, VNN2, XAF1, YBX3, ZBP1, ZBTB32, ZNF540, ZNF831

Column: ppat.1009732.s007.xlsx-Upregulated_DEGs-CFSEneg_vs_CFSEpos_HIVneg_unique_DEGs
Caption: Fig 5C and **S3 Table**  Venn diagram analysis of proliferating HIVneg and HIVpos GC-Tfh cells.We generated Venn diagrams to show the numbers of unique and common statistically significant DEGs in proliferating HIVneg and HIVpos GC-Tfh cell populations (Fig 5C and 5D). This Table shows the lists of upregulated (first sheet) and downregulated (second sheet) DEGs, that are unique as well as common to HIVneg and HIVpos proliferating (CFSEneg vs CFSEpos) GC-Tfh cells. Analysis was performed based on nominal p-value p<0.05.(XLSX)  Click here for additional data file
Genes (965): ABAT, ABCB10, ABCB7, ABHD17A, ABHD8, ABLIM3, ACBD3, ACOT1, ACOX1, ACP5, ACTL10, ACTR2, ACYP2, ADA, ADAM19, ADAM2, ADAT2, ADAT3, ADD1, ADGRF4, ADGRG1, ADH7, ADI1, ADO, ADORA1, AGFG2, AGPAT1, AHNAK, AKR1C3, AKR7A2, AKR7A3, AKT3, AMD1, AMFR, ANKRD33, ANTXR2, ANXA11, ANXA7, AP2B1, AP5M1, APOD, APOOL, APTX, AQP3, ARF5, ARHGAP11B, ARHGAP15, ARL14EP, ARL2BP, ARL4C, ARL5B, ARL6IP1, ARL6IP5, ARL6IP6, ARMCX3, ARMCX6, ARMH3, ARNT, ARSB, ASH2L, ASIP, ATAD1, ATF7IP, ATP2C1, ATP5MG, ATP5PD, ATP6V0C, ATP6V0E1, ATP6V1A, ATP6V1D, ATP6V1F, ATPSCKMT, B4GALNT2, B4GALT1, BABAM1, BAG3, BAK1, BAX, BBIP1, BBS12, BCAP31, BCL2L13, BCL3, BCL7C, BEX5, BIK, BIN1, BLOC1S1, BLVRA, BMP2K, BNIP2, BORCS7, BRD7, BRMS1L, BST2, BTBD1, BTBD10, BUB3, C10orf143, C10orf67, C19orf12, C1GALT1C1, C20orf204, C22orf39, C4BPB, C6orf62, CABLES1, CALHM2, CAPN2, CARS1, CASP6, CASP9, CATSPER1, CAV1, CBFB, CBLL1, CCDC107, CCDC15, CCDC50, CCDC85B, CCDC90B, CCL20, CCNG1, CCNG2, CCNI2, CCR1, CCZ1B, CD226, CD24, CD2BP2, CD3D, CD3G, CD40, CD53, CD59, CD69, CD74, CD79B, CD96, CDC25B, CDCA7L, CDKL3, CDKN1B, CDV3, CELA1, CENPL, CEP152, CEP19, CEP78, CERKL, CERS2, CETN2, CFDP1, CFTR, CHIC2, CHMP2A, CHMP5, CHST7, CHTOP, CISD2, CITED2, CKAP2, CKAP4, CLCN3, CLCNKA, CLDN12, CLEC2D, CLIC3, CLINT1, CLN3, CLNS1A, CMTM7, CNEP1R1, CNIH1, CNOT7, CNOT8, CNPY3, CNTROB, COPA, COPS2, COPS4, COPZ1, COQ5, CORO7, COTL1, COX10, COX6B1, COX6C, CPNE3, CPQ, CPT1A, CRIP1, CRISPLD2, CRY1, CRYZL1, CSTB, CTBS, CTDNEP1, CTLA4, CTSW, CUTA, CXCR6, CXorf38, CYB561A3, CYB561D2, CYB5R4, CYP2J2, CYREN, CYRIB, DAD1, DBR1, DCAF12, DCAF6, DCLRE1A, DCTN5, DDX19A, DDX50, DECR1, DEFB128, DEK, DENND10, DEPDC1, DET1, DHODH, DHRS7, DHX29, DHX35, DMXL2, DNA2, DNAJC3, DNM2, DNMT3B, DONSON, DPY30, DPYSL2, DRAP1, DRC2, DRD3, DSE, DUS2, DUSP5, DYRK4, EBPL, ECH1, EDDM3B, EEF1A1, EEF1B2, EEF1G, EEIG2, EEPD1, EGFL6, EID2, EIF2AK3, EIF2S3, EIF3C, EIF3F, EIF3M, EIF4E3, EIF4EBP2, EIF4G2, ELK1, ELK4, ELOVL5, EMC4, EML2, ENC1, ENTPD5, ENTPD7, ENTPD8, EOLA1, ERGIC1, ERGIC3, ERLEC1, ERP29, ESD, ESS2, ETFB, ETHE1, EVA1B, EVI2B, EXOSC6, F2R, FADD, FAM110A, FAM174A, FAM204A, FANCD2, FARS2, FBLN2, FBXL17, FBXO30, FBXW10B, FERMT3, FEZ1, FEZ2, FGD2, FHL2, FICD, FIGNL2, FKBP1B, FKBPL, FLI1, FNTA, FOXC2, FOXD2, FTL, FTSJ3, FUT4, FXN, FZD9, G2E3, GAB2, GABARAPL2, GALC, GALNT1, GET1, GET4, GGPS1, GGT1, GHITM, GIGYF2, GINM1, GLB1, GLB1L, GLIPR1, GLIPR2, GLRX, GLTP, GMCL1, GMFG, GMPR2, GNG3, GNG5, GNPDA2, GNS, GOLPH3, GPATCH4, GPBP1, GPKOW, GRB2, GSTT1, GTF2H5, GTF2I, GUF1, GYPC, GZMA, GZMM, H2AC6, H2BC26, H2BC9, HADHA, HCFC2, HCST, HDAC2, HDAC7, HELZ, HERPUD1, HEXIM2, HLA-DPA1, HLA-DRA, HLA-DRB3, HLA-DRB4, HLTF, HNRNPA0, HNRNPA1, HNRNPC, HNRNPR, HOXC4, HPS6, HPSE, HS1BP3, HSD17B11, HSH2D, HTRA2, HTRA4, ICOS, ID2, IDE, IDH3B, IDH3G, IER5, IFI16, IFI27L1, IFI27L2, IFI35, IFNAR2, IFNLR1, IFT25, IFT54, IFT74, IFT80, IGBP1, IL12A, IL12RB1, IL27RA, IL2RG, IL3RA, ILDR1, ILRUN, ING3, INIP, IQSEC1, IRAK2, ITFG1, ITGA2, ITGA4, ITGA7, ITGAE, ITGAM, ITGB1BP1, ITGB5, ITPRIPL1, ITPRIPL2, JAK2, KANK2, KANK3, KCTD20, KEAP1, KGD4, KIAA2013, KIF13A, KIF21A, KIR2DL5B, KLF2, KLHL12, KLHL20, KLHL28, KLRG1, KMT5A, KPNA3, KRAS, KRTAP5-5, LACC1, LACTB2, LAIR2, LAMA1, LAMP2, LAMTOR2, LAMTOR5, LAP3, LAPTM5, LDAH, LDLR, LGALS3, LGMN, LIMA1, LIMS1, LIMS2, LLPH, LMAN2, LNPEP, LRIT1, LRRC28, LRRC45, LRRC8A, LRRC8C, LY6E, LYPLAL1, MAD2L1BP, MAGED1, MAN1A1, MAPK1, MAPKAPK2, MAPKAPK3, MAPRE2, MARS2, MASTL, MAT2B, MATCAP1, MAVS, MB21D2, MBIP, MCPH1, MCUB, MED28, MED4, MED7, MEI1, MELTF, MEMO1, METTL18, METTL3, METTL4, MEX3C, MFAP1, MFSD6, MGST2, MICU1, MIF4GD, MIMS1, MLLT10, MLLT11, MMGT1, MORF4L1, MORF4L2, MPC1, MPC2, MPHOSPH9, MPI, MPV17, MRPL10, MRPL30, MRPL4, MRPL51, MRPS11, MRPS18C, MRPS6, MSANTD4, MSMO1, MSN, MSRA, MT1A, MT1F, MTFR2, MTNAP1, MTUS1, MTX3, MXD1, MXD3, MXRA7, MYO1B, MYO1F, MYO5C, MYOM2, MYOZ3, MZT1, NAA35, NAA50, NAB2, NACA, NAP1L1, NAT1, NBDY, NBN, NDN, NDUFA2, NDUFAF3, NDUFB11, NDUFS4, NECAB3, NEU1, NFATC1, NFATC3, NFKBIE, NFYA, NICOL1, NINJ2, NIPAL3, NLRC5, NME7, NOA1, NOSIP, NPC1, NPC2, NPTN, NPTX1, NR1H3, NR5A2, NTRK2, NUDCD2, NUDT1, NUDT16, NUDT21, NUP50, NUP62CL, NUP98, OAZ2, OGFOD3, OPLAH, OPTN, ORAI3, OS9, OSBPL3, OSGIN2, OST4, OTUB2, OTUD1, OTUD7A, OXR1, OXSR1, P2RY8, PABIR2, PALLD, PANK2, PAQR3, PARP1, PARP15, PARP8, PCDHA6, PDCD6, PDLIM1, PEPD, PEX11B, PHACTR2, PHETA2, PHEX, PHF13, PHF14, PHF23, PHPT1, PIGB, PINLYP, PJA1, PLAAT2, PLAT, PLEKHA7, PLEKHB2, PLEKHH3, PLIN2, PLIN3, PMPCB, PMS2, POLR1H, POLR2E, POLR2G, POLR2J, POLR3B, POMT2, POMZP3, PPHLN1, PPP1CC, PPP1R10, PPP1R12B, PPP1R18, PPP1R7, PPP2R5D, PPP3R1, PPP4R1, PPP4R2, PRAMEF2, PRCP, PRDX6, PRKCB, PRKCQ, PRKCSH, PRNP, PROC, PRORP, PRPH, PRPS1, PRPS2, PRPSAP1, PRR5L, PRRX2, PSMB10, PSMB9, PSMD13, PSMD6, PSPC1, PSRC1, PTCD2, PTGER2, PTGES3, PTGFRN, PTPN2, PTPN22, PYGL, QTMAN, RAB10, RAB35, RAB5A, RAB9A, RABL3, RALY, RAMAC, RAMP1, RAN, RAP1GAP2, RAPGEF2, RASD1, RASGRP2, RASSF1, RBM38, RBM45, RBMX2, RCCD1, RCSD1, RDH10, RFXANK, RGS6, RHOA, RHOG, RIC8A, RIPOR2, RIT1, RLN2, RMC1, RNASEH2C, RNF10, RNF125, RNF138, RNF145, RNF149, RNF181, RNF213, RNF41, RNF7, ROCK1, RORC, RPA1, RPL22, RPL28, RPL4, RPL7A, RPLP0, RPP25L, RPS4X, RPS6KA5, RPSA, RRBP1, RTCA, RTF1, RUMY1, RUNX2, RWDD1, RXYLT1, S100A6, S1PR4, SALL4, SAMD14, SAMD3, SAP30, SASH3, SAXO4, SBF2, SC5D, SCAMP4, SCRT1, SCTR, SDE2, SDF2, SDF4, SDSL, SEC11A, SEC22A, SEC23IP, SEC24D, SEL1L3, SELENOF, SELENOT, SELL, SEM1, SERPINA10, SERPINB8, SERPINE1, SERPINE2, SERTAD1, SETMAR, SF3B6, SFMBT1, SFT2D1, SFT2D2, SGPP2, SHISAL2A, SIAH2, SIGLEC1, SIRT2, SKAP2, SLA, SLAMF1, SLC10A3, SLC1A4, SLC25A20, SLC25A46, SLC28A3, SLC35A2, SLC35A5, SLC35C1, SLC38A2, SLC38A9, SLC39A1, SLC39A4, SLC39A6, SLC47A1, SLC48A1, SLC61A1, SLC71A1, SLFN5, SMAP2, SMARCD2, SMARCE1, SMC3, SMIM15, SMTN, SMU1, SMYD3, SNAP29, SNAPIN, SNRK, SNUPN, SNX12, SNX14, SNX29, SNX4, SNX5, SOCS4, SOD2, SP100, SP140, SPATA3, SPCS2, SPDYE6, SPECC1, SPIN1, SPPL2A, SPRTN, SPSB1, SPTSSA, SPTY2D1, SRD5A1, SRD5A3, SREBF1, SRGN, SRP14, SRPK2, SRR, SRSF4, SRSF9, SSR2, ST13, ST3GAL2, ST8SIA4, STARD7, STIM1, STIMATE, STK10, STK16, STK38, STRIP1, STRN, STX11, STX5, STXBP2, STYXL1, SUCLG2, SUMO1, SVBP, SYNJ2, TAB1, TADA3, TAF13, TAF15, TAF1D, TAF5L, TANK, TARM1, TASP1, TBC1D24, TBCC, TBPL1, TBX3, TCEAL8, TCERG1, TCF3, TCP11L1, TDP2, TEX264, TIAL1, TIGD3, TIMM29, TIPE1, TLNRD1, TM2D1, TMBIM4, TMC6, TMCO1, TMED10, TMEM11, TMEM120A, TMEM123, TMEM158, TMEM204, TMEM230, TMEM248, TMEM250, TMEM256, TMEM44, TMLHE, TMSB15A, TMSB4X, TMX4, TNFAIP8, TNFRSF18, TNFSF12, TOMM40L, TOP1, TP53BP1, TP63, TPI1, TPST2, TPT1, TRAPPC6B, TREML2, TRIML2, TRIR, TRMT61B, TRO, TRPM2, TSLIG2, TSPAN5, TTC9, TTC9C, TULP3, TWF2, TXNDC12, TXNDC15, UBA5, UBB, UBE2A, UBE2D3, UBE2E1, UBE2E3, UBE2G1, UBE2K, UBE2V1, UBL7, UBLCP1, UBR7, UCP2, UEVLD, UFC1, UQCRC2, UQCRFS1, USHBP1, USP1, USP10, USP48, UTP18, VAMP7, VANGL1, VDAC2, VDAC3, VPS25, VPS29, VPS45, VPS4B, VRK2, VTI1B, WASHC3, WASHC5, WDR43, WDR45, WDR53, WSB2, XBP1, YBX2, YTHDF2, YWHAB, YY1, ZBED4, ZC3H12C, ZDHHC1, ZDHHC20, ZFAND6, ZFC3H1, ZFYVE1, ZHX1, ZMAT5, ZMIZ1, ZMYM4, ZNF273, ZNF334, ZNHIT3, ZSCAN22, ZSCAN5A

Column: ppat.1009732.s007.xlsx-Upregulated_DEGs-CFSEneg_vs_CFSEpos_HIVpos_unique_DEGs
Genes (1298): AAAS, AADACL4, AAMP, ABCC4, ABCE1, ABHD2, ACAA1, ACADVL, ACAN, ACBD6, ACD, ACER3, ACKR1, ACKR4, ACO1, ACOT11, ACOT4, ACSS2, ACSS3, ACTBL2, ACTN3, ADAM15, ADAMTS4, ADCK1, ADCK2, ADCY1, ADNP2, ADPRHL1, AEBP1, AEN, AFG2B, AFG3L2, AGAP3, AGFG1, AGPAT4, AGPS, AGTPBP1, AIFM1, AIFM2, AIG1, AK3, AK4, AKAP1, AKAP10, AKT1, ALAS1, ALCAM, ALDH16A1, ALDH18A1, ALDH6A1, ALG10, ALG10B, ALG9, ALKBH2, ALOX12B, ALX1, AMZ2, ANAPC11, ANAPC13, ANKFN1, ANKRD9, AP1B1, AP5S1, APIP, APOBEC3D, APP, AQR, ARAP3, ARF1, ARFGEF2, ARHGAP11A, ARHGAP27, ARHGEF5, ARID3B, ARK2C, ARL1, ARL17A, ARL17B, ARL2, ARMC5, ARMC6, ARPC1A, ARPC2, ARRB2, ASB7, ASB9, ASL, ASNS, ASNSD1, ASS1, ATAD2, ATF3, ATF5, ATG4C, ATIC, ATL3, ATP13A2, ATP2A2, ATP5F1D, ATPAF2, AVL9, AVPR2, B3GALNT1, B3GALT6, B4GALNT1, B4GALT4, BAIAP2L1, BBS7, BCL2L1, BCS1L, BEND3, BEND5, BEND6, BEST2, BEST4, BET1, BLM, BMPR1A, BMPR1B, BNIP1, BORCS5, BPNT2, BPTF, BRD1, BRSK1, BSPH1, BTF3L4, C11orf24, C11orf68, C11orf97, C12orf60, C18orf54, C1GALT1, C1orf174, C2CD4D, C6orf52, C8orf33, C8orf48, C8orf88, C9orf43, CA12, CA9, CACTIN, CAD, CALHM6, CALN1, CAMKV, CAMTA2, CARD8, CARM1, CARMIL2, CASC3, CBLN4, CBX2, CCDC102A, CCDC106, CCDC124, CCDC47, CCDC62, CCDC86, CCNE2, CCT4, CCT7, CD1E, CD320, CD93, CDC37, CDC6, CDCP1, CDK5RAP1, CENPF, CENPQ, CENPT, CEP85, CERCAM, CFAP206, CFAP210, CFAP298, CFAP58, CFAP96, CFD, CFH, CFI, CGB2, CHAMP1, CHCHD1, CHCHD10, CHDH, CHEK2, CHRAC1, CHST10, CHST14, CHSY1, CHTF18, CHUK, CIAPIN1, CIP2A, CKB, CLEC17A, CLIC4, CLIC5, CLPP, CLPTM1, CLPTM1L, CLRN1, CLTC, CLUH, CMSS1, CNFN, COMMD10, COMMD2, COMTD1, COPG1, COPS6, COX17, COX7B, CPOX, CPSF6, CPT2, CPXCR1, CPXM1, CR1, CRACD, CREG1, CRPPA, CSAG3, CSE1L, CSNK1E, CSPG4, CSPG5, CTH, CTNNBL1, CTU2, CWC27, CXCL3, CXorf58, CYP1A1, DAP, DAP3, DARS1, DBF4, DCAF13, DCAF15, DCAF4, DCBLD2, DCPH1, DCTN6, DDB1, DDC, DDIAS, DDN, DDX1, DDX10, DDX11, DDX28, DDX47, DDX54, DDX55, DEFA6, DEFB108B, DEGS1, DERL3, DFFA, DGKI, DHX15, DHX33, DIS3L, DKC1, DLL3, DLX1, DMTN, DNAAF2, DNAAF5, DNAH6, DNAJA3, DNAJC12, DNAJC17, DNAJC8, DNMT1, DOCK7, DOK4, DOT1L, DPH2, DPP4, DPP9, DPYSL3, DPYSL4, DRC9, DRGX, DUS3L, DYNC2LI1, DYNLL2, DYRK3, E2F3, E2F4, EAF2, ECD, ECE2, ECM1, ECPAS, EDDM3A, EDEM1, EEF1AKMT1, EEF1E1, EEF2KMT, EFHD2, EFNA5, EHD4, EI24, EIF1AX, EIF2AK1, EIF2B3, EIF3D, EIF3E, EIF3J, EIF4ENIF1, ELAC2, ELMOD2, EMC6, EMG1, EMILIN2, EML6, ENDOD1, ENDOG, ENTPD1, ENTPD3, EPB41L4A, EPCAM, EPHA8, EPHX4, EPN1, EPS15L1, ERGIC2, ETS2, ETV4, EWSR1, EXOSC10, EXOSC4, EXOSC5, EXOSC7, EXTL1, EXTL2, EYA2, F2RL2, FAABTP, FAAP24, FAHD2B, FAM111B, FAM114A1, FAM120A, FAM174C, FAM228A, FAM236A, FAM3C, FAM90A1, FAM91A1, FANCA, FANCB, FANCE, FANCG, FARP2, FASTKD1, FASTKD3, FASTKD4, FBL, FBXL18, FBXL6, FBXO28, FBXO7, FCER2, FCGR3B, FECH, FEM1A, FGB, FGF1, FGF11, FHOD1, FIP1L1, FJX1, FKBP11, FKBP4, FMNL1, FMNL2, FMOD, FOCAD, FOLR3, FOSL2, FOXA1, FOXA3, FOXJ1, FOXN2, FOXRED1, FOXRED2, FPGS, FRRS1L, FSCN1, FSD1, FSD1L, FTSJ1, FUBP1, FUNDC1, FUS, GAD1, GALE, GALNT17, GALNT18, GAMT, GAN, GARIN5B, GAS2, GATC, GATD1, GCDH, GCK, GCSAML, GFI1, GFM1, GFUS, GGACT, GJB2, GJB6, GJC3, GLB1L3, GLE1, GLIS3, GLYR1, GML, GMPPA, GMPPB, GNAT1, GNL3, GNPNAT1, GNPTAB, GPC1, GPC6, GPD1L, GPIHBP1, GPR153, GPR180, GPR19, GPR21, GPR63, GRIN3A, GRK2, GTF2F1, GTF2H4, GTF3C2, GTF3C3, GTF3C5, GUCY1B1, GUK1, GZMH, H1-6, H2AC4, HACD1, HAUS7, HBEGF, HBQ1, HCFC1, HDC, HDDC2, HEATR5A, HENMT1, HES1, HES6, HIBADH, HIC1, HK1, HK2, HLX, HMGCR, HMGN5, HMX2, HNRNPD, HOMER1, HOXC13, HOXC9, HPDL, HR, HSCB, HSD17B6, HSF1, HSF5, HSP90AB1, HSPA14, HSPA9, HSPH1, HTN3, HUS1, HYAL2, HYCC2, IDH3A, IER3, IFRD2, IFT27, IGFBP6, IGLON5, IGSF3, IL17D, IL17F, IL17RB, IL1A, IL22, IL22RA2, IL23A, IL2RA, IL33, IL4, IL40, IL4I1, IL9R, IMMP2L, INHBE, INO80C, INO80E, INSL4, INTS7, IPO4, IRAK1, IRGQ, ISCA1, ISYNA1, ITFG2, ITGA5, ITGB1, ITM2C, ITPRID1, ITSN1, IVD, IWS1, IYD, IZUMO1R, JAGN1, JTB, JUND, KBTBD8, KCNIP1, KCNJ10, KCNJ8, KCNN4, KCNS2, KCTD10, KCTD8, KDM1A, KIF1A, KIF1B, KIF26A, KIF7, KLC2, KLC3, KLF11, KLHDC4, KNDC1, KNOP1, KNTC1, KRT24, KRTAP12-1, KRTAP5-9, KRTAP9-4, KYAT1, L2HGDH, LAGE3, LAMA5, LAMB3, LAMC1, LAMC2, LAMTOR1, LAPTM4B, LARP1B, LARP7, LBHD1, LCLAT1, LDHA, LELP1, LETM1, LIAS, LIG1, LIMD1, LIN7C, LIPE, LMAN1, LMCD1, LMNB1, LMNTD1, LMTK1, LMX1A, LRFN4, LRIG1, LRP8, LRRC20, LRRC36, LRRC41, LRRC4C, LRRC75B, LRRCC1, LRWD1, LSG1, LSM2, LTV1, LYSMD2, LYSMD4, MACROD1, MACROH2A2, MAFF, MAGEA2, MAK16, MALSU1, MANEAL, MAOA, MAP2K7, MAP4K2, MAPK6, MAPK8, MAPKAP1, MAPKAPK5, MARCHF8, MARK1, MARVELD3, MASP1, MCEE, MCM8, MCRIP2, MCRS1, MEIG1, MEN1, MESP1, MET, METRN, METTL15, METTL21A, MEX3A, MEX3D, MFSD6L, MGAT4A, MGRN1, MICOS13, MIOS, MIPEP, MIS12, MKKS, MLST8, MLX, MMACHC, MMD, MOCS1, MOGAT1, MPHOSPH10, MPV17L2, MPZL2, MRM2, MRM3, MRPL33, MRPL46, MRPL49, MRPS12, MRPS16, MRPS18B, MRPS2, MRPS26, MRPS34, MRS2, MSH2, MSH3, MT1H, MTA2, MTAP, MTBP, MTCL1, MTDH, MTFR1, MTHFD1L, MVB12A, MYC, MYL4, MYOT, MYT1L, MZB1, NACA2, NAE1, NANOS3, NAPG, NAPSA, NARS2, NAT10, NCAPD3, NCAPH2, NCBP1, NCEH1, NCS1, NDC1, NDEL1, NDRG4, NDUFAF1, NDUFAF2, NDUFAF4, NDUFB7, NDUFS1, NDUFS3, NDUFV3, NEFM, NEK6, NFKBIB, NIFK, NIP7, NIPA2, NIPSNAP2, NIT2, NLRP4, NMD3, NME4, NMNAT3, NMRAL1, NNAT, NOB1, NOC2L, NOC3L, NOC4L, NOL7, NOMO1, NONO, NOP14, NOP16, NOP56, NOPCHAP1, NPHS2, NPRL3, NPW, NPY5R, NQO2, NRARP, NREP, NRGN, NRIP3, NRP2, NSMCE1, NSMCE4A, NSUN6, NT5C3B, NT5DC3, NTMT1, NTPCR, NTRK1, NUBP1, NUCB1, NUCLEOLIN, NUDC, NUDT4B, NUDT9, NUFIP1, NUP107, NUP188, NUP205, NUP35, NUP43, NUP88, NUP93, NXT2, OAF, OAT, ODAD4, OGDHL, ONECUT2, OPN3, OR1D5, OR2B2, OR2J2, OR2T8, OR8U3, ORAI1, ORC5, OSBP2, OTOGL, OXCT2, P4HA2, PAAF1, PABPC5, PAFAH1B2, PAICS, PAK1, PAK4, PAK6, PALD1, PAQR7, PARL, PATL1, PAXIP1, PCDH12, PCDH15, PCDH9, PCDHB6, PCGF6, PCIF1, PCNT, PDCD2L, PDE1B, PDE4A, PDF, PDHA1, PDIA5, PDILT, PDP2, PDSS2, PDXP, PDZD8, PELO, PEMT, PES1, PEX10, PEX11G, PEX16, PEX7, PFKL, PGCKA1, PGM3, PHKB, PHLDA2, PHOX2B, PHYH, PHYHD1, PI4K2A, PI4K2B, PIGN, PIH1D1, PIK3R6, PIN1, PINX1, PLAA, PLAC1, PLAU, PLD5, PLEKHG4, PLOD2, PLP1, PMP22, PMPCA, PNKP, POFUT1, POFUT4, POLA1, POLD1, POLE3, POLE4, POLG2, POLR1A, POLR1E, POLR2A, POLR2L, POLR3K, POP1, POU2F3, POU3F4, PPAN-P2RY11, PPBP, PPIP5K1, PPP1R14B, PPP1R42, PPP1R8, PPP2R1B, PPP6R1, PREB, PRELID3A, PRG2, PRKACB, PRKCD, PRKDC, PRMT2IP, PRMT5, PRMT7, PROCR, PRODH, PROK2, PRPF18, PRPF19, PRR21, PRR3, PRTFDC1, PRUNE2, PRXL2A, PSMD12, PSMD3, PSMD8, PSME2, PSPH, PSTK, PSTPIP2, PTBP1, PTEN, PTGER1, PTGS1, PTGS2, PTH, PTPMT1, PTPN20, PTPRD, PTPRK, PTRH1, PTRH2, PTS, PUM3, PUS7, PUSL1, PVR, PYCR2, PYCR3, QTGAL, RAB28, RAB32, RAB34, RABL6, RAD23B, RAD51B, RAD51D, RAD52, RAE1, RALB, RALBP1, RAP1B, RAP1GDS1, RAP2C, RARS1, RASL11B, RASSF3, RASSF8, RAVER1, RBBP4, RBFA, RBKS, RBM12, RBM28, RBM41, RBM47, RBMS2, RCC2, RCE1, RFC1, RFPL1, RGL1, RGN, RGS16, RGS18, RGS9BP, RHBDF1, RHEBL1, RHOF, RHPN2, RIMBP3, RIOX2, RITA1, RNASE4, RND1, RNF113B, RNF167, RNF180, RNF183, RNF19B, RNF208, RNF26, RNH1, RNLS, RNPEP, ROPN1L, RPP38, RPP40, RPRD1A, RPRD1B, RPS21, RPS27L, RPS6KA3, RRM2, RRP15, RRS1, RSRC1, RTKN, RTL8C, RTN4R, RUMY2, RWDD4, SACK1F, SAE1, SAMD15, SAP130, SARS2, SASH1, SCARB1, SCP2, SDC2, SDHAF3, SDIM1, SEC24A, SEC61B, SECTM1, SELENOI, SEMA4A, SERBP1, SERPINA11, SERPINH1, SETD9, SFRP4, SFTPD, SFXN1, SFXN3, SGCB, SH2B3, SH3BP1, SHARPIN, SHISAL2B, SHROOM1, SIMC1, SIVA1, SLAIN1, SLAMF8, SLC12A8, SLC15A4, SLC16A10, SLC16A3, SLC17A9, SLC22A16, SLC22A23, SLC25A1, SLC25A19, SLC25A22, SLC25A32, SLC25A39, SLC25A4, SLC2A1, SLC30A5, SLC31A1, SLC33A2, SLC35A4, SLC35D1, SLC35D4, SLC37A4, SLC38A12, SLC39A14, SLC39A9, SLC50A1, SLC5A6, SLC6A9, SLC75A1, SLC7A1, SMAD2, SMAP1, SMARCAD1, SMARCC2, SMG8, SMIM3, SMIM7, SMOC1, SNRNP40, SNRNP70, SNX22, SOAT2, SORBS2, SOS2, SOWAHC, SP2, SPHK1, SPINDOC, SPINK1, SPINT1, SPIRE1, SPOUT1, SPPL2B, SPR, SPRN, SPRR1A, SPRY1, SPRYD4, SPX, SRA1, SRCAP, SRI, SRP54, SRP72, SRPK1, SRPRA, SRRD, SRRT, SRSF1, SSBP4, SSNA1, SSR1, SSRP1, SST, SSU72, ST7, STAP1, STARD10, STARD3NL, STAU2, STC1, STK32B, STRBP, STX10, STXBP1, STXBP6, SULT1E1, SUPT3H, SUPV3L1, SUZ12, SVIL, SYMPK, SZRD1, TAAR2, TAAR5, TACC1, TACC3, TACSTD2, TADA1, TAF2, TAFA3, TAL2, TARS2, TAS2R3, TBC1D10B, TBC1D16, TBC1D25, TBCB, TBL2, TBL3, TBXA2R, TCAIM, TCEAL9, TCF19, TCF21, TCP10L, TECR, TEDC1, TEKT4, TERF1, TERT, TESMIN, TEX261, TFAM, TGFB1I1, THOC6, THRAP3, THUMPD3, TIAM2, TICAM1, TIGAR, TIMM21, TINCR, TIPE3, TIPRL, TKFC, TLCD1, TLCD3A, TLE6, TMA16, TMCO6, TMEM109, TMEM114, TMEM135, TMEM143, TMEM145, TMEM154, TMEM160, TMEM177, TMEM184A, TMEM186, TMEM198, TMEM201, TMEM208, TMEM214, TMEM217, TMEM218, TMEM38B, TMEM39A, TMEM39B, TMEM63B, TMEM64, TMEM87B, TMEM98, TMIGD1, TMPPE, TMPRSS15, TNFAIP1, TNFRSF11A, TNFSF9, TNIP2, TNKS2, TOE1, TOMM20L, TOMM34, TOMM40, TOX4, TRABD2A, TRAF6, TRIB3, TRIM37, TRIM7, TRIM77, TRMT10C, TRPV2, TRUB1, TSFM, TSNAX, TSPAN15, TSPAN8, TSPYL6, TTC19, TTC5, TTF2, TTI1, TTI2, TTL, TTLL4, TTYH3, TUBA4A, TUBGCP4, TVP23C, TWSG1, TXNRD2, TYW1, TYW3, U2AF1, U2AF2, UACA, UBA1, UBAC1, UBAP2, UBASH3B, UBE2D4, UBE2Q1, UBFD1, UBXN8, UCHL1, UCKL1, UGDH, ULBP1, UMPS, UNCX, UQCC5, URB2, USP39, UTP14A, UTP20, UTP4, VARS1, VARS2, VEZT, VGF, VGLL2, VLDLR, VRTN, VWA1, VWA3A, WDR1, WDR17, WDR36, WDR5, WDR54, WDR62, WDR75, WDR77, WDR87, WDR91, WFDC3, WNT7B, WTAP, XPOT, XRCC3, YIF1A, YRDC, YWHAE, YWHAG, ZBED2, ZBTB7A, ZBTB8B, ZC3HAV1L, ZC3HC1, ZFP64, ZFY, ZGRF1, ZMYND12, ZMYND19, ZNF219, ZNF268, ZNF280B, ZNF366, ZNF367, ZNF414, ZNF48, ZNF511, ZNF556, ZNF576, ZNF582, ZNF593, ZNF607, ZNF655, ZNF687, ZNF717, ZNF718, ZNF74, ZNF98, ZPR1, ZSCAN2
